Paper: PMC11186309
Gene lists read by software from the paper's tables and supplementary files (Rummagene). Names were converted to human gene symbols, whatever the organism studied; row order is not kept.

Column: SC-015-D4SC01939C-s001.pdf-96-O1
Genes (9): C2, C9, SUPT20H, C7, C4A, C3, C6, C5, C12orf57

Column: SC-015-D4SC01939C-s001.pdf-117-C4
Genes (5): C9, C4A, NUCLEOLIN, C5, FUT1

Column: SC-015-D4SC01939C-s001.pdf-120-C25
Genes (5): HSPB8, CD82, POLR3H, H1-0, POLR3F

Column: SC-015-D4SC01939C-s001.pdf-124-N
Genes (12): C6, C9, HMX1, C7, C2, C12orf57, C4A, C5, C3, FUT1, SUPT20H, RLN2
